Paper: PMC11347378 (part 2 of 3)
Gene lists read by software from the paper's tables and supplementary files (Rummagene). Names were converted to human gene symbols, whatever the organism studied; row order is not kept.

Column: 41375_2024_2357_MOESM4_ESM.xlsx-Fig_7A_S8A_public_RNA-seq_DEGs-TFDP1_KO_HAP_cells_Human
Genes (405): HNF4G, AK9, ZBTB41, LAMP3, STAG1, ZNF236, TCF19, ITM2A, PER2, FOXD2, RAPH1, KMT2C, ANXA1, CDADC1, CEP152, NSG1, WDR17, NIN, ADRA2C, RAB3IP, HMX2, GKAP1, DYRK4, ALCAM, ATAD2, TP73, SLC16A6, NTN1, CAMK4, FRMD5, METTL4, IRF2, TLE1, HSD17B8, ZNF181, CEBPG, LCP1, NEDD4L, ARB2A, NR4A2, BCL2L11, REV3L, SLC7A1, DAZAP2, LUC7L2, TLCD3B, ZNF333, PASK, TFAP2A, MANEA, MYBL1, HOXD8, CLSPN, KIFC1, SLC7A5, NSD2, AMN1, SP1, HHIP, LRRC20, IFT88, PHGDH, LIFR, B3GLCT, ZNF711, WDR76, RPS6KA3, HMX3, CDX2, PGR, ASNS, BHLHE22, NCAPD2, ALG9, RAB39A, NR1D2, LRP11, ABCG2, KMT2A, KLF6, GRM8, ZNF184, PLEKHA7, KIF11, STK17B, SMC4, MAN1A1, AHR, CADM1, POLD3, TMEM209, RUNDC3B, C1orf21, DOCK5, BCL11B, CUX1, CBFB, GJC1, TFDP1, FLT4, C21orf58, DBNDD2, NPHP1, THAP5, DGKH, SEL1L, KLF12, TXNDC2, INVS, EFCAB7, NOTUM, MACF1, IGSF9B, GAS2L3, UBE2T, NEURL1B, UBASH3B, CDK5R1, MIP, STXBP5, SLC37A4, ANKH, PLXNA2, KIF15, BARD1, RAD21, ITGB3BP, ZNF225, SMAD9, ASAP2, TRHDE, TEX30, STC2, CDK19, HMBOX1, ADGRB2, E2F8, APOM, CDH23, STMN1, CSMD1, CCP110, EXO1, NIBAN1, LMO7, LNPEP, SYNE1, CDK14, LMNB1, SLC25A40, SLC38A2, TRMT10A, TANC2, HUNK, TMPO, H2AZ2, SP2, CLGN, MCM4, FDXACB1, MECOM, PITPNM3, MYOM2, CCNE2, LEF1, ARHGAP33, LCOR, ELOVL2, CDKN3, USP1, HMGN2, EPS8, SMC3, STOX1, CAB39L, UHRF1, THSD4, LAMA3, MBD2, POLA1, DTL, C6orf52, PGBD5, PAX9, ZBTB21, FAM81A, ZNF292, MELK, TMEM145, B3GNT5, FANCI, TDO2, BEST1, CENPK, PSD3, KHDRBS3, NLGN1, PDZD4, NUP62CL, DHPS, WNT3, ASF1B, SPEF2, CEP290, CHAC1, GALNT5, MXD3, CKAP2L, PBK, OSGEPL1, CHRNA5, SLC7A11, AFF3, HMGB2, HLA-DMA, RGS17, CCDC15, E2F7, XRRA1, BRIP1, DOCK11, FAF1, MBOAT1, FANCC, TYMS, CLDN1, IFT56, EZH2, NUSAP1, EPM2A, ZNF25, F8, CCER2, OSGIN1, SARM1, SLK, MBNL3, BTN3A2, ZC3H6, GPRIN1, GNAO1, SCML1, FNDC8, PAQR4, UGT1A6, TRIB3, MYB, TXNRD1, FAM107B, GCLM, NFIB, SLC1A4, EML5, PYGO1, AMER2, SLC3A2, THEM6, SLBP, LONRF2, FSD1L, CHL1, DYNC2I2, ZNF594, ABCB1, USP40, ERBB2, KIF4B, CDCA4, PLXDC1, ZNF704, KNL1, ZNF367, ARK2C, DEPDC1, KCNC1, NRP1, CRLF1, RABGAP1L, NRM, TRIM7, FAM111B, ADCY1, CENPF, LZTS1, LRRC49, NXT2, ZWINT, SOX1, MKI67, RABL3, GPSM2, PIBF1, SYNE2, TTC23, ETV1, CDKN2D, DYRK2, SLF1, CDKN2C, FAM114A2, MOBP, ONECUT2, CDK2, TEF, RFK, HLF, RNF144A, FNIP2, MPPE1, PCLAF, ALMS1, DEK, CRADD, RB1, PSAT1, ASPM, KLHL8, MBNL1, SPA17, FBXO5, ITPR3, PTPN18, AKNA, RASSF8, ZIC2, RUMY2, LHX2, DPH6, ZFP1, CNIH2, RFX2, CEBPB, TMEM106C, ZBTB14, PKIA, MYO5C, VEGFA, AMOTL1, MPHOSPH9, RFX4, PCK2, NMRK1, RPRML, TGFBR2, OLFM1, PPM1L, BMI1, UNC5A, SPC25, SSX2IP, TOP2A, GRIK2, NDE1, MEX3B, CBLN1, ZNF624, TMEM44, PCGF5, RPS6KA5, PIK3R3, HOXC5, ESCO2, PDIK1L, TSPAN7, ARHGEF26, DCK, KIF24, SEMA3A, LMO4, RRM1, RRM2, NEDD4, RAD51B, ZBTB8A, FANCA, ETS1, HERC3, CEP350, TXNDC16, MAN1C1, HIPK3, NHLRC2, C16orf95, ZNF280D, FEN1, MLLT6, LMBRD2, SYN3, KCNQ5, NID2, SYP, ST8SIA4, NCAPG, MGAT5B, TFAP4, TCF7, KLHL32, P2RY1, LRRTM3, TRIQK, CCHCR1, BSN, UBR7, GRIA2, CENPU

Column: 41375_2024_2357_MOESM4_ESM.xlsx-Fig_7A_S8A_public_RNA-seq_DEGs-Unnamed_1
Genes (971): AZIN2, AGPAT4, FAM43B, GRK1, S100A10, SALL2, SLC2A6, PLEKHB1, TTC39A, FBXL8, FOXP2, ZNF541, CDK18, KCTD21, DOK5, OPTN, IKBKE, POSTN, DTNA, CABYR, TCN2, CCDC177, NCKAP5L, TMEM35A, SRCIN1, OLFM3, FBXO2, EGR3, LPAR6, ZNF608, MDFI, PCOLCE2, IER3, SDC2, RBM20, FADS3, H2AJ, KCNK13, LGALSL, SMIM10L2A, CARMIL2, A4GALT, CFAP263, GALT, SLC22A17, S100A13, CPT1C, MBLAC1, LIMA1, SP9, PLEKHN1, GDF15, BRSK1, NPIPB11, H2AC6, NECTIN4, IL6R, BASP1, TSPAN4, EHD3, CALB1, KLRG2, GABARAPL1, RPUSD3, BTG2, ELMO1, GMPR, TIMP3, PHACTR2, SAMD5, ERRFI1, TPM2, LMO1, TXNRD3, YPEL3, SLC16A2, UNC13A, CRIM1, TAF13, RND2, MAGED1, PKHD1, CLCN4, RNASEL, KCNH6, HES1, EPB41L4B, QPCT, EME2, TNFRSF8, H2BC5, FAM90A1, CXCL14, SYNPO, FES, ALS2CL, NPW, SMPD1, S100A16, KPTN, MAP1A, RTL8B, TMEM102, GRAMD2B, ROBO2, MAP6, PNPO, ASPHD1, MIEF2, IDUA, KCND3, MARK4, SERPINB1, TUBB3, NUAK1, ACHE, SLC16A10, PLEKHG5, GUCA1A, CYP2S1, ORAI3, ANTXR2, AOC2, ABCD1, DUSP6, STRA6, RHOC, PDPN, IRGQ, NDRG1, TGIF1, MLIP, JUP, CNRIP1, FGF5, H2BC11, SMKR1, AK4, OSBPL7, PRR16, S100A4, SYTL4, SUOX, SEZ6L2, EVA1A, KIF17, BBC3, SDSL, PRR15, CTSH, UST, ASAP3, FLT3, RHCG, CDO1, IQANK1, DENND2A, VWA5A, CRABP2, LACTB, ADGRE2, TRAPPC6A, CGAS, ANXA2, ATP1B2, SPEG, APBA1, OCA2, TUBA1A, KLHDC8A, RRAD, DKK1, TMEM88, MICALL2, CLU, RHPN1, OR2W3, CYSLTR1, HSBP1L1, DUSP14, ARPC1B, PEG10, SNCAIP, LHPP, RBM24, COL11A1, MT1M, EPHA7, P2RX2, CAV1, UBTD1, CMTM1, RND3, IGFBP5, CD36, FAM162B, COL26A1, THY1, TSPAN18, PROCR, BST2, PLEKHA4, VAT1, PACSIN1, SLC49A3, TENT5B, TUBA8, SLC29A4, STX4, CERCAM, PDGFRA, TESK2, ZHX2, PAK3, VWCE, PLIN4, SMTNL2, PTPRU, CDH3, VAMP8, MCF2, NEFL, GSX2, DCAF4, NPL, SLC7A8, TPST2, HES5, ADSS1, SOX13, GFRA1, SMAD6, INA, TBKBP1, PTGES, HNMT, RTL9, LXN, FGD4, SLC25A42, SEMA6D, POU5F1B, SHC2, APOBEC3F, PLXNB3, F11R, IQSEC2, IFI27L2, COL5A3, MMP24, GPC3, THBS2, KIRREL2, MYL6, CHI3L2, CHRNB1, DHRS1, ZNF423, LIPN, KLC3, A1CF, DPYSL3, PRKAR1B, ZCWPW1, TMEM38A, PI15, ANGPTL2, SYNM, BCL9L, TMC5, KCTD8, LGALS1, LIPH, CASTOR1, ZDHHC15, PDE11A, SLFN12, NFKBID, APOBEC3C, PLCXD1, SERPING1, PLD1, SELENBP1, PARM1, LRATD2, KDM6B, LRRC8E, EXOC3L2, GCDH, DAB2, PTPRS, NTN4, REEP6, SHROOM3, EPCAM, ITM2C, TOX3, TCF7L1, TNFRSF1B, SOX6, GATM, ZNF436, DKK3, BOK, KIAA0040, CEL, COL9A1, NOTCH3, MYADM, CYYR1, GPSM3, RGS2, PHLDB1, FAM124A, OLFML3, SH2D5, MPZ, SNCG, ZYG11A, RTN4RL1, TMEM106A, NEXN, CSKMT, CDKN1A, FOS, SCUBE3, CALCR, SLC67A1, SRPX, CAPN5, FEZF1, PNPLA3, COL6A1, SEMA4A, ALDH6A1, LGALS3BP, RDH12, VIT, NATD1, TP53INP2, OLIG2, MAOA, TMEM117, SLC27A1, SORBS2, NOG, NEURL2, SACK1H, CLMP, LRP1, SLC44A3, PTH1R, ATG2A, PIK3CD, NES, PNCK, APELA, POLE4, SH2D4A, OAS2, ATP8B2, SUSD3, SLC7A3, HSPB1, GSN, RHOF, MATN3, ATOSB, NACC2, LUZP2, SLITRK2, DUSP10, CHST2, FAM174B, GYS1, ANK2, CALHM4, TPM1, AEBP1, ANPEP, WNT5A, PCDHGA10, BAMBI, LAMA5, TSPAN6, SPRY1, CCS, FKBP1B, APLP1, HR, MAF, SERPINH1, THAP8, LAMA4, ARHGAP42, EMP1, IGSF10, ADGRL2, KCNJ4, IER2, COL4A5, DNER, LAMA2, PRAG1, NEBL, CSRP1, SLC25A45, ZBTB7B, DOCK8, ITGA5, LRRN3, TMEM63C, H2AC25, SLC4A11, KCNMB4, ADGRL3, FOXG1, MIER2, GALNT14, ZMAT4, DUSP16, C2orf15, LRRC2, GIPC3, ZNF682, FGF4, PCDHGA1, NUCB1, LRRC41, EPS8L2, BRME1, ADGRE5, ZFHX2, HAPLN4, RELB, MCAM, TUBB4A, JAG1, PPP1R14A, CAPG, GGT1, TSPAN12, MMP2, SAMD14, BLACAT1, SLC16A3, AKR1C3, SELENOW, LMTK3, CSRNP1, CCNJL, COQ10B, GLIS3, RUBCNL, LRRC31, HERC6, LACC1, IL17RC, P3H3, SLC10A2, TMEM130, CLCNKB, C1orf122, SCN9A, ADAMTSL5, PRXL2A, ALDH3B1, KIRREL1, ERVH48-1, SREBF1, FNDC4, RARG, IFIT3, HSPA6, DNAJC30, LAMC3, ENTREP1, STUM, NEU1, GLCCI1, CHST12, KRT8, IGDCC4, ARSD, RAP1GAP2, RAB3A, AP5S1, HIC1, MEGF6, ZSWIM8, MAMDC2, GRHL3, ZDHHC24, IDO1, SPRYD4, CDIPT, ST6GALNAC6, GRN, ACSF2, DCX, PCDHGA9, CCND1, CYBA, NRG1, SMIM10L2B, DAGLA, SGK1, SHANK3, RNASET2, PRLR, SPINT1, PPP2R2B, SLFN5, EFNA4, CA8, TMC7, PARP10, PDE5A, ZFP36, PID1, CCKBR, TJP3, CRACR2B, ENPEP, PHACTR3, HPD, SULF2, GAL3ST4, ELFN2, HSD17B14, C2CD4C, OMG, TPMT, SLC25A10, EPPK1, PLTP, ALPL, IFITM2, SMPDL3B, KIAA1217, PLK5, APOBEC3B, ATP2B4, SHE, LTK, CHST7, ATP9A, TMEM150A, STX1B, CMKLR2, RRBP1, CCDC122, CA5B, FNDC10, GPR162, PDE4B, RPL3L, NHS, FAM20A, WIPI1, VSIG10, KLHL5, MFSD12, DSE, ERICH5, LPAR3, TRIP6, SH3BGRL3, SH2D3A, MYO15B, EHD2, TM4SF1, SPINT2, IKZF3, MATN2, CDA, LAMB1, NELL2, EMILIN2, RASGEF1A, PLEC, ARSI, GSTM2, CDHR1, RGS20, DACT3, FZD9, DBN1, IGFBP6, USP51, ATL3, DLEC1, CREBL2, TUNAR, XK, KDM5B, RASGRF2, HES2, SMARCA2, LRFN3, CCN1, SOSTDC1, MIB2, HCK, UGT3A2, AK1, AJM1, CRIP3, TEAD3, ALPG, SLC35C1, C1RL, SLC17A5, PLIN5, GCNA, PPP1R1A, C6orf141, DMRTA1, GCNT1, LRRC32, CCDC80, CDC42EP3, PRSS35, GPC4, POPDC3, PLAC8, EGLN3, RNF217, EYA1, RABAC1, PCDHGC3, RAB30, MEIS3, EGR4, PRSS57, ACSM1, NKX3-2, FOLR1, C3, S100A11, LIMS2, SESN3, NACC1, SH3BP5, ZNF324B, SYT6, CALHM5, TNNT1, ITGB8, TAL1, DLL1, PAOX, RELN, PKP2, MT1F, TRPC4, PCDH7, GDF3, UNC93B1, LASP1, STING1, NELL1, ZNF467, MN1, IRS1, IFI30, SYTL1, THSD7A, APOE, GRIN2D, VLDLR, NAP1L3, STON1, VEGFC, PPFIBP2, EGF, IFITM1, TRPV2, CALD1, TPRG1L, PLPPR4, TLR2, NAV2, NECTIN2, JADE2, MFGE8, FAM117A, RBMS1, CRYM, FRMD3, GAD1, YPEL5, NCKAP5, MT1E, LIN28A, PINK1, ZNF276, NPAS1, CP, CATSPERG, UQCC5, KDELR3, PLAT, ACAA1, ASXL3, PHLDA1, SARDH, SLC2A3, NFKB2, PDE2A, DEPTOR, TPD52L1, RPS6KA6, ISYNA1, C8orf58, GPR19, ANO9, DNAAF3, LGSN, NOS2, H2BC21, CTSL, ABCC2, OLIG1, UACA, LENG9, TRIM54, NOL4L, FMOD, SERPINB9, MXRA8, GRM4, PIPOX, SLCO2A1, PPL, MYOF, TRIML2, SEMA6B, EGR1, SLC35D2, SPSB4, CCDC9B, LYNX1, INKA2, TMSB4X, RAC2, COL9A3, CKLF, ABCA1, NACAD, CYBB, APOC1, ADAMTS7, HS3ST5, KIT, SPRY4, CHIA, FIGNL2, PLPPR3, MEIOC, VPS18, PLPP7, SNPH, CATSPERZ, DIO2, DTX4, STAT6, KCNF1, LGALS3, GJA1, A1BG, DHRS3, ST6GAL1, GPR153, FILIP1, TMT1B, RAB15, SLC2A5, DLC1, TRNP1, INPP5J, BMF, PRODH, PDE9A, SNX32, SERINC2, STAMBPL1, ZNF681, RESF1, NRROS, DNAJC15, GLRX, GPRC5A, SAMD4A, EPDR1, STAT5A, ISG15, SLC16A5, TIMP1, OCIAD2, PRRT3, PLEKHG1, ZFYVE1, NAV3, BIK, CHPF, ARFGAP3, L1CAM, ARHGAP27, ICAM5, CPQ, ANKLE1, ZNF469, KCNK6, CYP1B1, MROH6, BCO1, CA11, AHNAK2, MFAP3L, YBX2, ATF3, GPSM1, GBGT1, C1orf53, LPCAT4, AGRN, EPHA8, EGR2, CACNG7, OLR1, FUCA2, SEMA3D, ARHGAP6, SLC7A10, GADL1, SLCO5A1, EMP3, NRBP2, KREMEN2, PLLP, MAGED2, LZTS3, CREB3L1, MBNL2, RTL8C, EFNA3, TM7SF2, PDZD2, CD24, H2BC12, TNMD, SYCE2, CERS4, DOK4, PTGER3, SPRED3, TFPI2, LRRC4B, PYCARD, CD200, WNT11, FUOM, DOCK4, NMNAT2, CYP26A1, LIMCH1, CDC42EP2, GPRC5C, AXL, EMC10, DNAJB4, ARHGEF17, COL17A1, PGGHG, SEMA6A, TNK2, SEMA3G, MB21D2, CNR1, TMEM132A, ACTG2, BCL2L1, SERPINF1, H1-2, QPRT, ANGPTL4, C13orf42, CDC37L1, CTSF, CAV2, IL2RG, PPIC, NCCRP1, FGD3, MR1, NYNRIN, CRTC1, PLAAT4, TNFRSF25, INPPL1, PHLDA2, HES7, NUPR1, BEX3, NEDD9, ADGRG6, CHST15, KRT18, FOSB, IL7R, CACNA1H, MAP1LC3C, LDAF1, STC1, RHBDF1, FN3K, IL11, NRBP1, UCP1, SPARC, F3, IRAK3, PLAU, ENPP2, LTBP1, WNT10B, MGAT4C, THBS1, FKBP10, SIPA1L2, VASP, DDAH1, SERTAD3, ANKRD1, COL4A6, ABCG4, TMCO4, SLC2A11, FBLIM1, HRH2, SYNGR3, DOK7, TP53I3, ZNHIT2, CLDN3, RBM47, CD44, DMKN, SPSB2, SRGAP1, SYT17, PERM1, CGNL1, ABHD4, CCND2, GARIN5A, TNFRSF12A, COTL1, EVA1B, LMCD1, DNASE1L1, RENBP, GCA, TMEM86B, EMID1, CLSTN3, RPS10, MARVELD3, TMEM158, SOCS1

Column: 41375_2024_2357_MOESM4_ESM.xlsx-Fig_7A_S8A_public_RNA-seq_DEGs-E2f4_KO_ES_cells_Mouse
Genes (1417): UBXN2B, CENPH, PRICKLE1, COMMD1, KCNJ3, TGDS, SNRPG, PSMD10, MAD2L1, PLGRKT, S100A16, RPS21, FAU, TMEM100, ATP5MF, KPNA4, NT5C, UBR7, SPSB4, OST4, MIEN1, CEP20, SGO1, HOXB3, PRPF38A, DTD1, POLR1C, DTNA, MIPEP, SMCO4, HIBCH, EEF1E1, EDN2, MPLKIP, GBX2, FABP5, SNRPB, CHAF1B, TLL1, RNF168, TFAM, MRPS16, DBN1, RPS12, IFNGR1, GPX7, RITA1, BET1, PRADC1, SPC25, TAFA4, GINS2, PDE4B, CHCHD1, ANKRD10, WASHC3, CDH11, TSPO, RPL31, RFC4, RBL1, KRT17, PTPN2, PSPH, TMEM121, SETBP1, ADAMTS10, SUMO3, KCNT2, GNA14, MKX, TTC33, GPM6B, JPH1, HHIP, PRDX1, MRPL12, THG1L, CFAP36, UNC45B, LBR, ARHGEF9, FGF5, PSMD14, ENY2, NUDCD1, NUDT5, GJA1, CNIH1, FGFBP3, ATP1A4, HSD17B12, FAM76B, ADGRV1, SPATA45, FAM162A, PHLDA2, TCEANC, TTC21B, TIE1, SLC35F5, VCPKMT, GNL3, PLEKHO1, NUBP1, SEC22A, TMEM42, RNMT, POLR2I, NT5C3B, TRMT61B, FRMD4B, TMEM126A, IL33, RPS25, ARMCX2, YRDC, CDC16, MSMO1, ETFBKMT, PDCD6, ARL4A, HOXB6, MYB, SRXN1, KATNBL1, ZCRB1, TMEM242, INSC, GABPB1, CBX3, GET1, NDUFB9, DNPH1, SCGN, TRMT11, OLIG3, OSGIN2, MALSU1, LMO2, CNPY2, S100A4, RPL35A, COPS9, STOML2, PSME1, DNA2, MRPS18C, CDH9, BUB1, ATF4, GSTT1, ENPP2, RPL3, MICU3, NIP7, RPSA, TCP1, SYNGR3, MRPL52, MSL3, MZT1, PSAT1, PIGF, CDC26, FXN, NEIL2, GZF1, SARNP, RPS20, APOE, BAHCC1, TYW5, COX7A2, PERP, MOCS2, HEY1, EMC8, SMIM11, DNAJC24, HMBS, RANBP1, ZNF431, CASQ2, NSG2, CAB39L, TIPARP, CHST15, NIPSNAP3B, RILPL1, MCF2L, METTL9, RRAGB, STARD4, PAFAH1B3, RBMXL1, RDH11, KRCC1, TMEM183A, MRPL27, ETV2, ZFP62, UBA3, SLC23A1, GRIA4, CNBP, ZRANB2, ATP5PF, TPT1, COX6C, CETN3, ALG6, FBXL5, SWI5, COL8A2, HOXB4, STX3, RMI2, CYB5A, KCNH8, MRPL50, YWHAQ, CYP1B1, LAG3, RPS16, ZC2HC1A, EPX, FBXO3, NDST2, TIA1, TMEM107, CDYL, UQCC1, CMTR2, PMVK, LSM3, EFNA1, SNAP23, YAE1, TRMT61A, IRGM, PPP1CB, PNRC2, HEMK2, RFX3, RSPO3, RPS13, VPS35, KIF18A, INSYN2B, FUT9, ADSL, H2AZ1, MTHFD2L, DUSP6, ELK3, PARP9, MRTO4, RPL39, KLHDC2, PMP22, MATN3, DNAJC15, RPL35, FKBP3, YME1L1, CHCHD4, RRM2, CALCA, TEX30, TDP2, HMGB1, PARP8, CBR3, USP44, BRCC3, QPRT, NME1, MED14, ENOX2, NEDD1, DNAJC8, GGH, PRKRA, HES3, POLR2D, CAAP1, GPSM1, POLR2H, GTPBP10, CRBN, OSTC, IL15RA, H3-3A, RPP14, SELENOS, EEF1AKMT1, PHF19, DSTN, MYL1, CEACAM1, RPL38, CCT6A, CTXN3, HOXA2, TENT5A, NUP58, STAG2, PRTG, PPIH, UQCRH, VAMP7, TCF15, NUF2, NXT1, ATP5F1C, LPAR4, LPAR6, DTX3L, TRIB2, RAP1B, GRM6, ACOT13, GTPBP8, MPDZ, PSIP1, GATM, BCL11A, ZBP1, MIER1, GIN1, SUGT1, TAF9, COX16, ACSL4, CDK14, HES6, NDN, POLD3, SIVA1, RDX, NUDT19, TIAL1, EXOSC3, CRIPT, CRYBG3, PNPT1, GTF2H5, CEBPG, KGD4, GLIPR2, PPID, BNIP1, TIMM21, SOX1, TIMM10, EXOSC7, TM4SF1, SIAH1, CCT5, INSIG1, RAP1A, CISD2, SNRPD1, LMLN, RPL36, LSM6, PPP1R2, RPL24, APLNR, CNIH2, RPS14, ORC4, SNRNP25, DDX4, FAM167A, RBM7, PPP1R8, MFF, XKR5, WDR86, EMC4, EXOSC8, FSTL1, PLEK2, LSM1, TNFAIP8, OIP5, GEMIN8, ARMC1, SHCBP1, MCM5, METTL23, GTF3A, ATCAY, RPF2, NABP2, ACTC1, PCDH17, NEUROD1, GSAP, MRPS17, CRACR2B, MAPK12, GPR153, FKBP14, SSB, RFC3, ORC6, TMEM126B, FAM131B, RPL22, CASP3, UBE2E3, CDH10, MTFR2, DEPDC1, G2E3, SOX18, ERAP1, SNAPC3, MYCT1, EMG1, MTIF2, EMP3, NFYB, NSMCE4A, MIP, NDFIP1, UXT, CEND1, SP5, RAD51AP1, ARL1, HSPA14, GREB1, CTHRC1, DTWD1, GPRC5B, HELQ, PHF6, MTFP1, NSG1, NBN, RGS2, ALMS1, PSMB10, RPS17, HOXA3, YEATS4, PEBP1, SERPINH1, PSMA6, THOC7, PCDH18, SEMA6A, PAX6, GSTT2, MCOLN3, LAPTM4A, NKX1-2, GMNN, TBC1D10C, MCTS1, BLOC1S2, SNRPB2, AASDHPPT, TFDP1, ORC3, HAS2, PSMG3, MED6, EGLN3, PEX2, ZC4H2, RHOJ, GPC6, CGRRF1, INPP1, SAXO6, CDC7, MEST, WDR4, SOST, DPY30, TOE1, UBE2D3, LAGE3, COXFA4, UBL4A, DHPS, DR1, ACSL5, DUSP19, NNAT, SELENOF, CENPQ, E2F6, RAN, PGK1, PPP1CA, FUNDC2, ATP6V1G1, PACRGL, ARMCX6, CFAP20, NME7, CNN1, TAPBPL, MMP14, DPH3, ATP5IF1, MRPL11, RASD2, ALDH9A1, TTC8, ITFG1, EXOC6, MRPL54, PRKAG2, ZCCHC9, SKA2, GNB4, CHEK1, NRM, SNCA, PARP2, CASP2, SPRED1, NUP37, SAT1, NSL1, GADD45A, CALCRL, NMNAT1, CDH2, HMGN2, DPH5, BOLA3, AK6, TOPBP1, VRTN, SOX11, PFDN5, CHCHD7, COQ2, CLVS2, MAOA, NDUFB7, BBIP1, GUK1, TMEM167A, DHFR, MRGBP, SRSF10, SKP2, WDR45B, PFDN4, CLIC1, MAK16, CDK2AP1, MIX23, NDUFAF7, ARL6IP6, BRIX1, RAC3, ACTR6, EIF4E, THAP12, TMEM165, AIM2, TYMS, PPWD1, MRPS33, LSM8, PLCH1, CDCA4, HAUS3, IMMP1L, UBE2N, GYPC, SMS, CCDC85A, GTF2A2, ZKSCAN3, TMEM98, BCL6B, PSMC6, GINS1, SPCS3, JRKL, ATAD5, MXD3, SYCE2, CNTFR, ALKBH1, COX7C, GBP3, ETS1, PRELID3A, UBLCP1, EHBP1L1, PSMC3IP, VPS29, CENPW, PPIL1, XTBD1, ZFP41, SNRNP27, SERF2, WT1, SUMO2, CAPN2, IGFBP4, MPHOSPH6, CBR1, ENOX1, OPRK1, PLA2G4A, TICAM2, SSBP2, BTBD17, CFAP74, TUSC3, ACOT9, NSMCE1, SUMO1, UQCRB, MEX3D, POMP, TBP, SEC61G, ADGRL2, MID1IP1, GPX8, THAP2, ABRACL, SRSF3, NMD3, TIPIN, PDCD10, ECHS1, ORC1, IDI1, PRSS23, PKIA, MORF4L1, MTFR1, MARCKS, IFRD1, RHEBL1, HMGB3, NSD2, IQCB1, PGBD1, HDAC7, NMRAL1, DSCC1, HAUS2, TRAIP, ILF2, BHLHE40, BDH2, PSTK, PATL2, P3H4, YOD1, CENPC, GABRA3, NDUFA6, HMCES, RPL22L1, KLHL23, EIF3H, NME6, LHFPL4, NR1I4, NENF, ARL13B, OARD1, MRPL13, GEMIN2, RBM46, TRIM59, HMGB2, TMEM33, ATP5MK, ADAMTS1, BANF1, PSMA1, DRG1, FANCL, PSMB8, EIF3I, ZMYND19, SELENOK, PDK1, VMA12, SALL2, NEXN, FBXO16, OSGEPL1, KLHL4, NTMT1, OGFR, HOXA1, MORF4L2, CRISPLD1, SLIT2, PROM1, SMIM7, PMS2, PIGA, PRELID3B, WNT5A, WDR43, PSME2, SFT2D1, DLD, HORMAD1, MTRF1, MMD, NUDCD2, CENPK, MSANTD4, MED30, ARPC5L, NME2, PRMT7, STK26, RANGRF, LIN52, PLVAP, MITD1, FBXO22, LTBR, PCNA, SHISA3, RBX1, MRPS22, RPS23, PON2, WNT8A, POU3F1, PAICS, SMIM15, TSEN15, KLHL6, YPEL1, SKA1, CHCHD6, EIF4G3, LEFTY1, TSPAN6, APELA, NDUFS4, PTS, NDFIP2, MOSPD2, LRRC8C, ZCWPW1, MKKS, RPA3, ATG4A, SULF1, MPHOSPH10, YKT6, ZBTB14, METTL5, CIBAR1, MAML2, PSMD7, IHO1, HJV, RCN2, NAP1L1, ILK, SSBP1, POLE3, TRIQK, EXOC3L1, DMRT1, DNAJC9, MED28, CDK1, MGST1, TBPL1, RCBTB2, ATPAF1, HSPE1, ANKRD34A, RHEB, LCK, RPS3, CNEP1R1, STN1, HOPX, RAB9A, NLE1, BAD, TM6SF1, ATAD1, FGF17, TEFM, TEKT2, YAF2, RAB39B, PSMA3, POLE2, TRIM23, SLF1, TSPAN12, WDHD1, IDNK, GNAI3, XRCC2, MRPL33, FUBP1, SLC39A8, E2F4, TSACC, NDUFS6, HNRNPC, PDZD4, B4GALT2, SEMA3E, PPP4R2, MAGOHB, LAMTOR5, BTF3L4, RPS5, PTN, GNGT2, FIGNL1, FZD2, COMMD2, LRATD2, ATP10A, ADGRL4, BAG2, DAPP1, MAT2B, TMEM256, FUOM, PSMD13, EIF2A, RWDD1, MSX1, TCEAL8, PRDX2, GHR, WDR17, STARD3NL, IFT43, NECTIN3, ID2, SELENOP, COX4I1, EIF3M, MMADHC, YARS2, CTDSPL2, LIN28B, TBCA, NAA20, TK1, ABCG2, TRMT10A, RPL11, ZDHHC13, DHODH, HOXB2, SYT5, CALM2, CBY1, LAMTOR3, TOMM7, KLF6, SHD, UFC1, NDUFA7, MEMO1, MCM2, WTAP, BEX4, GSKIP, ARL6, CYP26A1, UBE2B, CENPA, CCNE2, FAM174A, PCSK9, ZFAND1, HOXA5, SOCS4, SKAP2, NTAQ1, ODC1, FERMT1, SERP1, ACYP1, SNRPE, ASF1A, EPHA1, CYSLTR1, TIMM23, MRPS35, RPS24, SKIL, APRT, B9D1, COA8, LSM7, RPS7, SEC13, RPS15A, SLC7A7, PCDH1, SOAT1, NME3, PWWP3B, HAUS1, ARMCX3, EIF3E, RACK1, HEBP2, SEPHS1, SAMSN1, MIS18A, TPM4, FAM111A, MRPL18, LSM5, IER3IP1, MTMR2, AUNIP, RPL19, PIR, PTBP2, PAIP2, RXYLT1, VBP1, CSN3, MED31, TXN, FDXACB1, ISY1, TIGD3, CXCL12, CDCA7, VASH2, SAAL1, SLC25A41, ECE2, AIP, FANCB, RPL17, DIMT1, SOX4, DTYMK, BSPRY, CNR1, NGB, MND1, PIM2, DEK, DUT, RNGTT, NXPH3, RPAIN, CDKN1B, RASGRP2, CLNS1A, MXRA7, RPS10, ADK, CYP39A1, ACTL6A, NOVA1, EML1, RNF144A, ARHGEF40, VMP1, C1D, RBBP9, ABRAXAS1, GULP1, COMMD8, HSD17B10, RBM3, SINHCAF, DKC1, NEMP2, ODF2L, SLITRK2, RFC5, ACTR3, DHRS3, GNPDA2, BLVRB, NAMPT, MTERF3, SLC25A14, UNC50, LYSMD3, RPL27, FAM89B, ENPP4, CENPI, LAMP2, ERCC8, ITGB1BP1, RBM43, THOC1, GBP2, LSR, CRYZL1, GAS2, NUP43, TES, TMA16, HACE1, RPS18, NKX6-2, TUBA1A, TRIM13, NDUFB2, MCRIP1, TRNT1, MAGEL2, COA3, TSPAN4, THSD7A, DNAJC10, FABP7, MTDH, NDUFB8, SPC24, MDFI, FOXJ1, DLG4, CD44, TAL1, ACSL3, KDR, EIF2S1, ATP5F1E, DENR, GUF1, ANAPC11, KHK, SSR3, TMA7, MOXD1, STAP2, GLS, KPNA3, CSRP2, SLC1A3, RPL7, MAB21L2, BTBD3, POLR2K, CDC123, GNPNAT1, COX7B, RBBP4, MLF1, GDPD2, NLGN3, KLK8, NUDT14, ZBTB26, CLN5, GCFC2, TPD52L2, KLHDC8A, ATG5, PITX2, SCHIP1, PITPNM1, MMUT, PTCHD1, TTC32, SPEG, EPDR1, NDNF, E2F8, BZW1, PRIM1, EFNB1, CD47, EBF1, MRPL28, TCEA1, BUD31, CDK4, NRP2, IVNS1ABP, IRAK1BP1, TNFSF11, DCTPP1, SHISA6, TIMM9, NDUFB6, DMC1, MINDY4, DCUN1D5, CBX1, CYBA, RTP4, THNSL1, CCDC90B, PUS3, IFIT2, NDUFC2, PPP2R2D, PSMA7, PIRT, GBP4, FRMD3, TOMM5, TMEM208, TRMT5, CAPZA2, JAKMIP2, SUV39H1, BOLA1, NOS3, RBP7, UBE2E1, DFFB, TVP23B, CDK7, NAPSA, TRIP13, PLEKHH3, NRBP2, NDUFAF5, ARL5B, FIS1, SMAGP, MYCN, RPGR, RPF1, HSF2BP, MAPK3, RPL13A, RPL41, SRSF7, GMPR2, AADAC, CRCT1, B9D2, CCDC8, TOX3, IRF1, SMARCA1, RAMP2, FAM184B, ECHDC1, CADM3, OPTN, ST6GAL2, SPTSSA, ESCO2, TOR3A, PSMD6, ZCCHC3, ZIK1, ACOT1, TIMCC, POP5, PRDX4, POLA2, VPS36, USP25, MRPL53, FLI1, TNC, NREP, CDKN2AIP, SRP19, CKS2, FASTKD2, SPATS2L, ORMDL1, TSPAN7, SPCS1, HS6ST2, HPRT1, CCDC166, ZBTB1, TRMT10C, DHRS13, EIF1AX, NT5C3A, MAP2, FBXO5, RHOC, IGFBP3, FGF14, NAE1, RPS27L, SLC25A33, CACHD1, ECSCR, ITGB3BP, PIMREG, SEPTIN7, SERPINI1, FBXO48, EPHB4, DYNLT2B, HINT1, EEF1AKMT2, AP5M1, RPL12, NR1D2, SLC16A2, SLC15A2, METRN, CUL1, NTAN1, DTX4, PRRT2, SOCS2, RPS6, STING1, MEI4, SUB1, LRRFIP1, CEP43, RPS19, TM2D1, ATP23, SKP1, DCPH1, CRLF1, EIF1B, BNIP2, BST2, ERI2, SH3BGRL, SF3B6, RPS9, HIGD1A, HOXB1, ZFP2, PGRMC1, TCAF2, CAV2, GTF2H2, MED11, RASIP1, KAT5, RASEF, SMIM3, MASP1, STBD1, METTL1, RLN3, RPL37, PIGW, TMPO, BTF3, PBX3, VAMP4, TANK, MTMR11, RPP38, HERPUD1, PIGX, MCM3, ERH, CAPZA1, CORO1A, SLITRK3, PSTPIP2, TMEM128, RPL10A, TPM1, SEMA5A, CKS1B, GK, SYCP3, TRDMT1, FLYWCH2, B3GNT2, TRA2B, AIF1L, PFKFB1, RPP30, CCT4, ZNHIT3, CEP57, PARD6A, PMS1, RNASEH2B, NACA, MTMR6, S1PR1, LANCL2, NCAPG, ESAM, PPIA, FAM133B, NKD2, MRPL3, PLK5, DNAJC19, SLBP, SPCS2, ACP1, PRPS1, ZEB2, PPIL3, MNAT1, THBS4, BOK, UBE2T, HSPA13, RPL5, PSMA5, NDUFAF2, VPS26C, RNF141, OLA1, CETN2, INSM1, TEX11, PANK4, GAP43, ELAVL2, RALY, MRPL42, CHRAC1, MBOAT1, TATDN1, SERF1A, TMSB4X, FGFBP1, RXRG, RPLP0, SKIC8, POLR3GL, LFNG, SP8, ARL3, TMEM219, RPAP2, OCEL1, DNAJC22, MAGOH, NSUN6, CLDN12, HELLS, FAM169A, POP4, ARNT2, FAM156A, NIT2, COMMD6, SLC16A3, PTMA, PLK4, RER1, FST, ZFP37, WNT3, NCAPG2, TSPOAP1, CPE, RASSF1, FNDC4, ELOF1, TMED2, POLR2J, ATP5PB, ISG15, COPS4, PKDCC, UIMC1, UBA2, FBXL3, CLDND1, PRPH, EMP1, SPRYD7, CPLX2, MLKL, RPL32, RPS27A, SDHD, PPP1CC, EFCAB7, TMEM54, POLR1F, GPM6A, MBIP, MFNG, RPL9, TMCO1, DTX3, FKBP10, UQCC2, PON3, IFT74, RFESD, RNF138, NUDT2, ALDH3A1, PHPT1, IFITM1, TOMM20, TADA1
